Paper: PMC9779046
Source: Rummagene, which extracts columns of genes from supplementary tables. Genes are given as human symbols even where the study used another organism, and not in the table's order.

Column: ijerph-19-16753.nxml--Item
Caption: which ranges from 0.5 to 1.5, i.e., K20 (3.6224), K3 (2.1478), and K13 (2.0213) (**Table 2**)  Item fit statistics for KATUB-Q items from the dichotomous Rasch analysis (n = 504)MNSQK20K3K13K12K18K1K14K6K15K7K2K16K4K11K8K9K17K19K5K10
Genes (14): KRT1, KRT10, KRT14, KRT15, KRT16, KRT17, KRT18, KRT19, KRT20, KRT3, KRT4, KRT5, KRT7, KRT9
